Gene lists read by software from the paper's tables and supplementary files (Rummagene). Names were converted to human gene symbols, whatever the organism studied; row order is not kept.

Genes (15): BRAF, CACNA1C, DES, FKTN, FLNC, GAA, HRAS, KRAS, LAMP2, NF1, PRKAG2, PTPN11, RAF1, RIT1, SOS1
Column: 246_2021_2764_MOESM3_ESM.docx-0-Syndromic_gene
Caption: Supplementary file3 (DOCX 14 kb)

Genes (32): ACADVL, ACTC1, AGL, BRAF, CACNA1C, CBS, CPT2, DES, FHL1, FKTN, FLNC, GAA, HRAS, KCNQ1, KRAS, LAMP2, MYBPC3, MYH7, MYL2, MYL3, NF1, PKP2, PRKAG2, PTPN11, RAF1, RIT1, RYR1, SOS1, TNNC1, TNNI3, TNNT2, TPM1
Column: 246_2021_2764_MOESM2_ESM.docx-0-Unnamed_0
Caption: Supplementary file2 (DOCX 42 kb)

Genes (34): ACADVL, ACTC1, AGL, BRAF, CACNA1C, CAPN3, CBS, CPT2, DES, FHL1, FKTN, FLNC, GAA, HRAS, KCNQ1, KRAS, LAMP2, MYBPC3, MYH7, MYL2, MYL3, NF1, PKP2, PRKAG2, PTPN11, RAF1, RIT1, RYR1, SOS1, TNNC1, TNNI3, TNNT2, TPM1, TTR
Column: 246_2021_Article_2764.nxml--Gene
Caption: genes for a MolDx were the sarcomeric genes MYBPC3 (13%; 75/565 tested) and MYH7 (1**2**)  Precision medicine implications of molecular findings in HCM cohortACADVLACTC1AGLBRAF- Non-HCM cardiac and extracardiac disease monitoring/managementCACNA1CCAPN3CBSCPT2DESFHL1- Extracardiac disease monitoring/management- Pharmacologic considerationsFKTNFLNCGAAHRASKRASKCNQ1LAMP2- Extracardiac disease monitoring/managementMYBPC3MYH7MYL2MYL3NF1PKP2PRKAG2PTPN11RAF1RIT1RYR1SOS1TNNC1TNNI3TNNT2TPM1TTR

Paper: PMC8554517
